Paper: PMC2796221
Source: Rummagene, which extracts columns of genes from supplementary tables. Genes are given as human symbols even where the study used another organism, and not in the table's order.

Column: GRP2009-285830.nxml--Gene
Caption: The detailed information about primers and probes used for different cyclins is shown in **Table 2**  Primer and probe sequences for cyclins used in real time quantitative polymerase chain reactionCCNA2ForwardReverseCCNB1CCND1CCND3CCNE
Genes (5): CCND3 CCNA2 CCNB1 CCND1 CCNE1
